Gene lists read by software from the paper's tables and supplementary files (Rummagene). Names were converted to human gene symbols, whatever the organism studied; row order is not kept.

Genes (10): EGFR, ESR1, FYN, JAK2, MAPK1, MAPK3, PRKCA, PTGS2, PTPN11, SRC
Column: fphar-13-962223.nxml--Core_targets
Caption: for isoeleutherol glucosiden qt; and FYN, EGFR, JAK2, PRKCA, PTGS2, and SRC for anthranol (**Table 2**)  The core targets of linoleic acid, aloesone, isoeleutherol glucosiden_qt, and anthranolPTGS2ESR1MAPK1PTPN11MAPK3SRCPRKCAFYNEGFRJAK2

Paper: PMC9411719
